Paper: PMC4209898
Source: Rummagene, which extracts columns of genes from supplementary tables. Genes are given as human symbols even where the study used another organism, and not in the table's order.

Column: v1.xml-Table_1-Gene
Genes (15): CCL8, PECAM1, ESAM, EGFR, C5AR1, PDGFB, CCR5, FGFR1, CCL3, CCR1, SELPLG, C1QA, CD163, CD14, FLT1
